Paper: PMC4938629
Gene lists read by software from the paper's tables and supplementary files (Rummagene). Names were converted to human gene symbols, whatever the organism studied; row order is not kept.

Column: pone.0158958.s002.xls-Sheet1-Well
Caption: three different times to assess the reproducibility of the multiplex real-time PCR assays (S1, **S2**)  Raw data of reproducibility of the multiplex real-time PCR assays 2.(XLS)  Click here for additional data file
Genes (14): MSH5, F5, TWF1, F7, C7, ARHGEF15, ACKR2, ATP5PF, C6, CD80, CLIC1, MAB21L3, C5, GPANK1
